Gene lists read by software from the paper's tables and supplementary files (Rummagene). Names were converted to human gene symbols, whatever the organism studied; row order is not kept.

Genes (7): ACE2 AGTR2 BSG FURIN HSPA5 NRP1 TMPRSS2
Column: main.nxml--Protein; main.nxml--Unnamed_0
Caption: flux (J = 1.6x10−16 mol cm2 s−1) than that calculated for Model 1 (see **Table 6**)  Comparative analysis of the theoretical transmembrane flux of the proteins of interest associated with cellular susceptibility in SARS-CoV-2 infectionModel 1NRP1CD147FURINTMPRSS2ACE2HSPA5AGTR2

Paper: PMC8770263
